Paper: PMC11052732
Source: Rummagene, which extracts columns of genes from supplementary tables. Genes are given as human symbols even where the study used another organism, and not in the table's order.

Column: 13555_2024_Article_1142.nxml-Table_1-Gene_or_region_involved
Genes (21): ACE, CYP19A1, DMGDH, MTHFR, ZPR1, TMPRSS6, PTGES2, NQO1, MUC1, BTD, COL1A1, SRD5A1, CRABP2, SULT1A1, SLC30A3, PTGDR2, PTGFR, SLC23A1, FUT2, DBP, SRD5A2

Column: 13555_2024_Article_1142.nxml-Table_3-Gene_involved
Genes (7): CRABP2, ACE, SRD5A2, PTGFR, PTGES2, COL1A1, PTGDR2
